Paper: PMC12361507 (part 1 of 3)
Gene lists read by software from the paper's tables and supplementary files (Rummagene). Names were converted to human gene symbols, whatever the organism studied; row order is not kept.

Column: 41698_2025_Article_1088.nxml-Table_1-LUAD_LUSC_NRF2_signature
Genes (39): ABCB6 AKR1B10 AKR1C1 AKR1C2 AKR1C3 ALDH3A1 ALDH3A2 B4GALNT1 CABYR CBR1 CBR3 CBX2 CYP4F11 CYP4F3 EPHX1 G6PD GCLC GCLM GPX2 GSR JAKMIP3 LRP8 ME1 NQO1 OSGIN1 PANX2 PGD PIR PRDX1 PTGR1 RIT1 SRXN1 TALDO1 TKT TRIM16 TXN TXNRD1 UCHL1 UGDH

Column: 41698_2025_Article_1088.nxml-Table_2-LUSC_NRF2_signature
Genes (25): ABCA4 ABCC3 ADAM23 ADH7 AKR1B15 ALDH1A1 CES1 GSTM2 GSTM3 GSTM4 NDRG4 NELL1 RAB3B RAB6B RPS6KA6 SCN9A SLC47A1 SOX2 SQSTM1 UGT1A1 UGT1A3 UGT1A4 UGT1A6 UGT1A7 WNT11

Column: 41698_2025_Article_1088.nxml-Table_3-NRF2_prognostic_biomarkers
Genes (13): AKR1B15 CABYR CES1 EGF GCLM HHIPL2 ME1 NQO1 PANX2 SLC7A11 SPP1 SRXN1 TXNRD1

Column: 41698_2025_1088_MOESM2_ESM.xlsx-LYST-GENE
Genes (1599): A4GALT AASDH AASDHPPT ABCA10 ABCA12 ABCA5 ABCA8 ABCB8 ABCB9 ABCC11 ABCC9 ABCD1 ABCF2 ABCG5 ABHD13 ABHD6 ACADM ACKR5 ACO1 ACO2 ACOT8 ACOX1 ACSBG2 ACSL3 ACSL4 ACTB ACTR5 ADAM12 ADAM15 ADAM22 ADAM28 ADAMTS16 ADAMTS19 ADAMTS2 ADAMTSL3 ADCK1 ADCK5 ADCY7 ADD3 ADH1B ADH4 ADISSP ADPRHL1 ADRM1 AEBP1 AFG2A AGGF1 AGPAT2 AGPAT5 AIFM3 AIMP2 AK5 AKAP3 AKNA AKR1A1 ALDH1B1 ALDOC ALKBH4 ALKBH7 ALOX15B ALPK3 AMBRA1 AMFR AMN1 AMZ1 ANAPC16 ANGPTL5 ANKRD16 ANKRD28 ANKRD31 ANKRD39 ANKRD65 ANKRD9 ANKS1B ANO4 ANO5 ANO6 ANO9 AP1B1 AP1M1 AP2A1 AP2A2 AP3D1 AP4S1 APBA3 APC APCDD1 APEX2 APH1A APOBEC3B APPBP2 APPL1 AQP3 ARF1 ARHGAP11A ARHGAP22 ARHGAP24 ARHGAP33 ARHGEF1 ARHGEF12 ARHGEF2 ARK2C ARL6IP6 ARLN ARMC10 ARMC6 ARPP19 ARSA ARSK ASB13 ASB8 ASCC2 ASL ASNS ASPM ASPSCR1 ASRGL1 ATAD1 ATAD3A ATG12 ATG2A ATG4D ATG9A ATIC ATM ATP13A1 ATP13A2 ATP2A3 ATP2B1 ATP6V0C ATPAF2 ATRNL1 AUP1 AURKA AURKAIP1 AURKC AZI2 B3GALNT1 B3GALT6 B3GNT5 B4GALT2 B4GALT3 BAALC BAG1 BATF3 BBS10 BBS12 BCAS1 BCHE BCL2L1 BCL3 BCL7C BET1 BEX2 BEX4 BFSP2 BHMT2 BKGD BLOC1S3 BMP3 BMPR1A BNC1 BOC BOD1 BORCS8 BRAP BRCA1 BRF1 BSG BTBD6 BTF3 BTRC BUB1 C11orf58 C12orf75 C17orf107 C1D C1orf216 C1orf53 C1orf56 C22orf39 C2CD4D C4orf50 C5 C5orf24 C5orf34 C6orf136 C7 C9orf153 CABIN1 CABLES1 CACNA1I CADPS CAMK2D CAMLG CAND1 CAPN6 CAPN7 CAPZB CARM1 CARS1 CARS2 CASP10 CATSPERG CBFB CBR4 CBX1 CBX2 CC2D1A CCDC107 CCDC124 CCDC150 CCDC22 CCDC28B CCDC50 CCDC86 CCDC9 CCDC92 CCDC97 CCL22 CCL28 CCM2 CCNB2 CCNG1 CCNG2 CCR10 CCT2 CCT3 CD109 CD248 CD320 CD36 CD81 CD9 CDC20 CDC25C CDC34 CDC37 CDC42EP2 CDC42SE2 CDC45 CDCA3 CDCA7 CDH8 CDK7 CDKN2AIP CDKN2D CDR2L CDS1 CDT1 CEBPD CEND1 CENPI CENPP CETN2 CETN3 CFAP20DC CFL2 CFTR CHADL CHAF1A CHCHD10 CHD5 CHEK2 CHFR CHIC1 CHLSN CHMP2B CHPT1 CHRM4 CHRNE CHST12 CHTF18 CILP CILP2 CIROZ CIZ1 CKAP2L CKS1B CLCN3 CLCN7 CLDN11 CLDN15 CLINT1 CLIP2 CLN3 CLPP CLSPN CLTA CMTM6 CNDP1 CNFN CNKSR1 CNOT2 CNOT3 CNOT8 CNPY3 CNTF CNTN6 COG2 COL11A1 COL12A1 COL15A1 COL1A1 COL1A2 COL4A6 COL5A3 COL6A1 COL8A2 COMMD10 COPE COPG2 COPS2 COPS6 COPS7B COQ7 CORO7 COX5B CPNE7 CPSF4 CRABP2 CRAT CRB3 CRBN CREB3 CREB3L1 CREBL2 CRIPTO CRTC2 CRTC3 CRYGS CSF1 CSMD2 CSNK1G3 CSRNP1 CSRNP3 CST7 CSTF2T CTSA CUL5 CUX1 CXCL16 CXCL17 CYBRD1 CYP11A1 CYP19A1 CYP2A6 CYP2D6 CYP2S1 CYP39A1 DAP3 DAPK3 DAZAP1 DAZAP2 DBN1 DBNDD1 DBNL DCAF11 DCAF15 DCDC2 DCLRE1C DCP2 DCTD DCTN3 DDX3X DDX49 DEAF1 DEGS1 DENND1C DGCR2 DGCR6L DHCR7 DHDH DHH DHRS12 DHX15 DHX34 DHX37 DIAPH3 DIPK1B DIRAS3 DIXDC1 DKKL1 DLEU7 DLG4 DLGAP5 DMAC2L DMBX1 DMRT2 DMWD DMXL1 DNA2 DNAAF11 DNAJA2 DNAJB4 DNAJB7 DNAJC12 DNAJC14 DNAJC2 DNAJC30 DNAL4 DNALI1 DNMBP DNMT3A DOK3 DOLK DOLPP1 DPM2 DPM3 DPY19L4 DPYS DTNBP1 DTWD2 DUS3L DUSP19 DUSP22 DUSP23 DYNC2H1 DYNC2LI1 DYNLT3 DYRK2 E2F2 E4F1 EAPP EBAG9 EBP EDA EDC3 EDDM3B EEFSEC EFNB3 EGFL7 EID1 EIF1AX EIF1B EIF2B3 EIF3B EIF3C EIF4A2 EIF4B EIF4E3 EIF4EBP1 ELAC2 ELFN2 ELL2 ELMO1 ELOVL4 EMB EME1 EML5 ENDOG ENPP7 EPHA3 EPHB3 EPHX1 EPM2AIP1 EPN1 EPRS1 EPS15L1 ERAL1 ERCC2 ERGIC1 ERI3 ERLIN1 ERN2 ESPL1 ESR1 ETAA1 ETS2 ETV1 EVI5L EVPLL F2R F2RL1 F7 F8 FAHD2A FAHD2B FAM110A FAM110C FAM124A FAM169A FAM171A2 FAM174A FAM194C FAM20C FAM47E FAM90A1 FAM9C FANCA FANCC FANCE FANCG FARP1 FARSA FARSB FASTK FAT1 FBN1 FBRSL1 FBXL3 FBXL6 FBXO8 FCHO2 FDPS FEM1B FER FGD4 FGF2 FGFR3 FIG4 FIGNL2 FIRRM FKBP1A FLAD1 FLOT2 FLRT1 FLVCR1 FLYWCH2 FN1 FN3K FOXM1 FOXP3 FOXRED2 FPGS FRMD4A FRS2 FSIP1 FUT3 FUT4 FXYD3 FYRD1 G3BP1 G3BP2 GAA GABARAPL1 GABPA GALK1 GALNT2 GALNT4 GALT GAS2L1 GATA3 GBA1 GBGT1 GCAT GCDH GCK GCNT4 GDA GDI2 GFM2 GFRA3 GIN1 GINS4 GIT1 GJA1 GJB3 GJB4 GJB7 GJC2 GLB1L GLI4 GLIS1 GLIS2 GLP2R GLRB GLT8D1 GLUD2 GMIP GNAI1 GNB1L GNB2 GNPAT GNPDA2 GOLM2 GOLT1A GPATCH4 GPBP1 GPHRA GPI GPKOW GPR137 GPR27 GPR85 GPRASP2 GPRIN1 GPSM1 GPX4 GRAMD1A GRIA1 GRIN2C GRINA GRPEL1 GRPEL2 GRTP1 GSDMB GSK3A GSTA1 GUCY1A2 GULP1 GUSB H1-4 H2AC20 H2AC21 H2AC25 HABP4 HAGH HAO2 HAS2 HAUS8 HAX1 HCFC2 HDGF HDLBP HDX HEBP1 HECTD3 HEPACAM2 HES1 HES4 HES6 HFM1 HGS HHIPL1 HIF1AN HIGD1A HINT2 HJURP HLX HMG20B HMGN2 HNMT HNRNPA1 HNRNPA3 HNRNPUL1 HOMER3 HOMEZ HOXA3 HOXA4 HOXB2 HPGD HROB HS2ST1 HSCB HSD11B1L HSD17B12 HSD17B4 HSD17B7 HSD3B7 HSPA4L HTRA3 ID1 IDI1 IDUA IER2 IGDCC3 IGFBP6 IGSF21 IGSF8 IHO1 IKZF5 IL17C IL18BP IL23R IL27RA IL33 IL33R IL7 ILF2 ILKAP IMMT IMPA1 IMPA2 INHBE INPP5J INTS1 INTS15 INTS5 IP6K2 IPO13 IPO4 IQGAP3 IREB2 IRF7 IRF9 ISCA2 ITGA11 ITGA6 ITIH2 ITPA ITPKB JAG2 JAKMIP1 JDP2 JKAMP JMJD4 JTB JUP KAT2B KBTBD4 KCND2 KCNG1 KCNG2 KCNH8 KCNK6 KCNN3 KCNT2 KCTD16 KCTD3 KDM5A KIAA1143 KIAA2013 KIF18B KIF22 KIF26B KIF2C KIFC1 KISS1 KLC1 KLC2 KLC3 KLF12 KLHL10 KLHL22 KLHL30 KLHL38 KRI1 KRT39 KRTCAP2 LANCL3 LBX2 LCMT2 LEKR1 LEMD3 LETMD1 LGALS3 LHPP LIG1 LIG3 LIMK1 LIMK2 LIN7B LINGO1 LIPE LMNA LMNB2 LNP1 LNPEP LPAR2 LPCAT2 LPGAT1 LRCH3 LRCH4 LRG1 LRP1B LRRC15 LRRC2 LRRN1 LRWD1 LSR LTB4R LTBR LY6K LYPD6 LYPD6B LYPLA2 MACIR MACROD1 MAD1L1 MAD2L2 MAGEE1 MAOB MAP1S MAP2K2 MAP3K1 MAP3K11 MAP6D1 MAP7D1 MAP9 MAPK8IP2 MAPKAP1 MARK2 MARK4 MAST1 MAST3 MAT2B MBLAC1 MBNL1 MBOAT2 MBOAT7 MCC MCM10 MCM4 MCM7 MCOLN3 MCTP1 MDH1B MDH2 MDM2 MED13 MED15 MED16 MED17 MED20 MED24 MED25 MED27 MED31 MED7 MED8 MEN1 MEPCE METRNL METTL13 MFAP3 MFAP5 MFF MGAM MGAM2 MID2 MIER2 MIF MIIP MLF2 MLH1 MMACHC MMP11 MMP17 MMP2 MN1 MOCOS MORF4L1 MORF4L2 MOSPD3 MPG MRC2 MRFAP1 MRFAP1L1 MRPL19 MRPL4 MRPL52 MRPL55 MRPL9 MRPS14 MRPS15 MRPS18B MRPS5 MSRB2 MSTO1 MT1M MT3 MTDH MTG1 MTHFD1 MTHFD1L MTRFR MTX1 MUC1 MVP MXI1 MXRA5 MYBL2 MYBPC3 MYEF2 MYH1 MYH15 MYO18A MYO9B MYOT MYPOP NAA10 NACA NACA2 NACC1 NAGPA NAP1L1 NAP1L5 NAV3 NBR1 NCAPH NCLN NDC80 NDFIP2 NDP NDST3 NDUFA6 NDUFB11 NDUFS2 NDUFS6 NDUFS7 NDUFV3 NECAB1 NECAB3 NECAP1 NEDD8 NETO1 NF2 NFATC1 NFE2L1 NGEF NHS NHSL1 NIP7 NIPSNAP1 NKD2 NKIRAS1 NKX3-2 NLRP1 NMRAL1 NOG NOL6 NOP2 NOPCHAP1 NOS1AP NOS3 NOTCH1 NOX1 NPC2 NPM1 NPTN NPW NR2F6 NRG1 NRL NRSN2 NRTN NSA2 NSUN5 NTNG2 NUAK2 NUDCD2 NUDT1 NUDT12 NUDT14 NUDT21 NUDT8 NUF2 NUP133 NUP93 NXT2 OCEL1 OCIAD1 ODC1 OGFOD2 OLFM2 OLFM4 OMD OPRL1 OR51E1 OSBP2 OSBPL10 OSBPL3 OSBPL5 OXA1L OXCT1 OXSR1 P2RY1 P2RY11 P4HA1 P4HA3 PABPC5 PACS2 PAH PAIP2 PAK6 PAM PAN2 PAOX PAPSS1 PAPSS2 PAQR4 PARP1 PARP10 PARP3 PBX1 PBX4 PCDH18 PCGF1 PCK2 PCNP PDCD6IP PDCL3 PDE4A PDE6D PDGFC PDK3 PDZD8 PEA15 PEDS1 PELP1 PEPD PEX12 PFDN1 PFDN2 PFKFB4 PFKP PGAM4 PGC PGCKA1 PGGT1B PGLS PGP PGR PHACTR2 PHACTR3 PHAX PHKG2 PHLDA1 PHLDB3 PI4K2B PI4KB PIAS4 PIGP PIH1D2 PIK3CB PIK3R2 PJA2 PKD1L1 PKHD1 PKMYT1 PKN1 PKN3 PKP3 PLAA PLBD2 PLCB3 PLEKHA1 PLEKHM2 PLIN1 PLK1 PLOD2 PLOD3 PLSCR4 PLVAP PMM2 PNKD PNPLA4 POC1A PODNL1 PODXL2 POF1B POLA2 POLD1 POLD2 POLDIP2 POLE2 POLK POLM POLR1D POLR3C POLRMT PON3 POR POU5F1B PPAN PPDPF PPFIA3 PPP1R13B PPP1R7 PPP1R9B PPP2CA PPP2R5A PPP2R5D PPP4C PPRC1 PPWD1 PRCC PRDX3 PRDX6 PRICKLE3 PRKACA PRKAR1A PRKCSH PRKD2 PRKRIP1 PRMT2 PRNP PROX1 PRR11 PRR14 PRR19 PRR5 PRRG1 PRRX2 PRSS1 PSEN2 PSME3 PSMG4 PTAR1 PTBP1 PTCD1 PTCD2 PTCHD1 PTGDR PTGES3 PTP4A3 PTPN18 PTPN23 PTPRJ PTPRR PUF60 PUS1 PYCR2 PYGO2 QNG1 QRFP QTRT1 RAB13 RAB1A RAB21 RAB25 RAB33B RAB3A RAB3IL1 RAB43 RABGGTA RABGGTB RABIF RAD17 RAD23A RAD51AP2 RAD54L RAG1 RANBP1 RANBP3 RANGAP1 RAP1B RASA1 RASGEF1B RASSF10 RASSF8 RBCK1 RBL1 RBM10 RBM34 RBM7 RBP5 RCAN1 RCN3 RDH14 RECQL4 REEP4 RELA REXO1 REXO2 RFC2 RFESD RFNG RFPL2 RFX8 RGL4 RGS19 RHBDD3 RHBDL2 RHBG RIMS1 RIMS2 RIMS4 RIN3 RIOK2 RIPK3 RLIM RNASEH2A RNF126 RNF135 RNF139 RNF14 RNF180 RNF220 RNF31 RNPEP ROBO1 ROR2 RORA ROS1 RPGR RPIA RPL23 RPL26L1 RPL39 RPP38 RPTOR RRM2B RRP12 RSL24D1 RSU1 RTL1 RTN4R RUSC1 S100A1 S100A2 SACK1B SACK1D SACM1L SAMD1 SAMD10 SAMD13 SAP130 SAP18 SART1 SATB1 SBNO2 SCAF1 SCAMP1 SCAMP3 SCD5 SCGB3A2 SCIN SCN1B SCN2B SCN3A SCN9A SCNM1 SCOC SCT SCUBE1 SCYL1 SDF4 SDHC SDR39U1 SEC22C SEMA3E SEMA3F SENP8 SEPHS1 SERINC1 SERPINA6 SERPINB2 SERPINB5 SESN3 SETD6 SF3A2 SF3B4 SFN SGSH SGTA SH2B2 SH3BGRL2 SH3BGRL3 SH3GL1 SH3TC2 SHANK3 SHCBP1 SHISA4 SIGMAR1 SIRT6 SIX5 SKIC3 SLC10A5 SLC12A9 SLC15A2 SLC16A7 SLC22A1 SLC24A3 SLC25A1 SLC25A22 SLC25A27 SLC25A35 SLC25A38 SLC25A44 SLC25A45 SLC25A46 SLC26A7 SLC27A4 SLC29A2 SLC29A4 SLC2A10 SLC2A4RG SLC30A5 SLC35B4 SLC38A10 SLC39A3 SLC3A2 SLC4A7 SLC5A10 SLC66A1 SLC7A11 SLC7A5 SLC8A2 SLC9A2 SLK SMAD9 SMARCB1 SMG5 SMPDL3B SMTNL2 SMYD5 SNAI3 SNAP29 SNCA SNRK SNRPB SNTA1 SNX32 SNX8 SOX10 SOX13 SPA17 SPACDR SPAG5 SPATA21 SPATA31G1 SPC24 SPESP1 SPINK5 SPNS1 SPOCD1 SPOCK3 SPOP SPSB4 SPTAN1 SPTBN5 SPTLC3 SRM SRP19 SRRD SRRM5 SSBP2 SSU72 ST3GAL2 ST8SIA6 STIM2 STK25 STK38L STMN2 STOX2 STRN4 STT3B STX10 STX6 STX7 STXBP2 STXBP6 STYXL1 SULT1B1 SURF4 SUV39H1 SUV39H2 SYMPK SYS1 SYT13 SYT9 TACC3 TAF3 TAF5L TAF6 TAFA2 TAGLN2 TANK TAPBP TARS2 TAS1R3 TAS2R43 TATDN1 TBC1D10B TBC1D2 TBC1D23 TBC1D5 TBC1D9 TBCD TBL2 TBL3 TBX19 TCF15 TCOF1 TDP2 TEAD4 TELO2 TESK1 TEX15 TEX9 TFIP11 TFPI TFR2 TGFA TGFBR3 THAP2 THAP4 THAP6 THAP7 THBS2 THBS3 THOC5 THRB THSD7B TIGD3 TIGD6 TIMM22 TIMM44 TIPARP TK2 TLL1 TLN1 TM9SF3 TMBIM4 TMC6 TMCO4 TMED7 TMEM106A TMEM120A TMEM128 TMEM132E TMEM134 TMEM14A TMEM150C TMEM161B TMEM167A TMEM17 TMEM186 TMEM25 TMEM41A TMEM45A TMEM52 TMEM61 TMEM64 TMEM71 TMEM74 TMPRSS11A TMPRSS11D TMPRSS9 TMX3 TNFAIP8 TNFRSF11B TNFRSF18 TNPO1 TNRC18 TOM1 TOP2A TOR2A TOR3A TOX2 TP53AIP1 TP53I11 TP63 TPM3 TPP1 TPSD1 TPST2 TRAF2 TRAF4 TRAIP TRAPPC2 TRAPPC9 TREX2 TRIB2 TRIM11 TRIM13 TRIM23 TRIM24 TRMT1 TRMT2A TRMT61A TROAP TRPS1 TRPV1 TRPV6 TRUB1 TSBP1 TSC22D4 TSEN54 TSPAN1 TSPAN15 TSPAN3 TSPAN31 TSPAN6 TSPAN8 TSPYL1 TTC22 TTC4 TTC7A TTC7B TTLL9 TUBB3 TUBG1 TUSC3 TXNRD2 TYMS TYRP1 TYW3 UBAC2 UBE2C UBE2F UBE2N UBE2Q1 UBE2QL1 UBE2R2 UBE2T UBL3 UBQLN4 UBXN6 UFSP1 UMODL1 UPP1 UPRT UQCC5 USE1 USF1 USO1 USP39 USP46 UTP15 VAC14 VAMP5 VARS1 VAV1 VDR VEGFB VPS45 VPS72 VSIG10 VTI1B VWA5A VWC2 WDFY4 WDR11 WDR18 WDR24 WDR35 WDR36 WDR4 WDR45 WDR48 WDR6 XAB2 XIRP1 XRCC1 XRCC3 YAP1 YDJC YIF1A YIPF2 YIPF5 YTHDC2 YY1AP1 ZBTB1 ZBTB32 ZBTB45 ZBTB46 ZC3H18 ZC3H3 ZC3HC1 ZCCHC18 ZCCHC4 ZCCHC9 ZCWPW2 ZDHHC15 ZDHHC17 ZDHHC24 ZFX ZFYVE16 ZGPAT ZMAT5 ZNF18 ZNF205 ZNF213 ZNF214 ZNF222 ZNF282 ZNF296 ZNF341 ZNF358 ZNF366 ZNF385A ZNF414 ZNF469 ZNF518A ZNF530 ZNF541 ZNF547 ZNF562 ZNF575 ZNF622 ZNF625 ZNF630 ZNF668 ZNF672 ZNF688 ZNF695 ZNF703 ZNF71 ZNF711 ZNF714 ZNF766 ZNF775 ZNF777 ZNF837 ZNF845 ZNF860 ZNF93 ZNHIT1 ZP3 ZPLD1 ZRANB2 ZSCAN2 ZSCAN23 ZW10 ZYG11A ZYX

Column: 41698_2025_1088_MOESM2_ESM.xlsx-NF1-GENE
Genes (1581): A2ML1 AACS AASDH AASDHPPT ABCA2 ABCB1 ABCB10 ABCB6 ABCC4 ABCC9 ABCE1 ABCF1 ABCF2 ABHD12B ABHD13 ACAD10 ACAD8 ACBD3 ACER3 ACKR5 ACLY ACOX2 ACP1 ACP2 ACP6 ACSF3 ACSL6 ACTR10 ACTR3B ACTR6 ACVR2B ACY3 ADAM17 ADAR ADCK2 ADISSP ADK ADNP ADPRHL1 ADRA1A ADRA2C ADSS2 AEBP2 AFAP1L2 AFTPH AGBL5 AGK AGL AGMAT AGTRAP AHCTF1 AHDC1 AHRR AIFM1 AIMP1 AKAP12 AKAP5 AKAP9 AKNAD1 AKR1A1 AKR1E2 ALDH1L2 ALDH3B1 ALDOB ALG10B ALG9 ALMS1 ALOX12B AMIGO2 AMMECR1 AMOTL2 ANAPC1 ANAPC4 ANGPTL1 ANKRD22 ANKRD26 ANKRD31 ANKRD42 ANKRD46 ANKRD52 ANKRD55 ANKRD7 ANKS1A ANKS6 ANKZF1 ANXA10 AP3M1 APCDD1L APLP2 APOBEC3D APOBEC3F APOL2 APPL1 AQP2 AQP3 AQR ARFGEF2 ARHGAP11B ARHGAP12 ARHGAP19 ARHGAP31 ARHGDIA ARHGEF10L ARHGEF18 ARHGEF7 ARID1A ARL17B ARMC10 ARNT ARPC1A ARPC1B ARRB1 ASB4 ASGR1 ASH1L ASXL1 ASXL2 ATAD2B ATAD3A ATF4 ATF6 ATF7 ATF7IP2 ATG16L1 ATL2 ATOX1 ATP10A ATP10B ATP11A ATP13A3 ATP1A4 ATP2A2 ATP6V0A4 ATP6V1C1 ATP6V1E2 ATPAF2 ATRN ATXN1 ATXN7 AURKAIP1 AZIN1 B3GALNT2 B3GNT9 B4GALT7 B9D1 B9D2 BAIAP2 BAIAP2L2 BARHL1 BAZ2A BCAN BCAP29 BCL2L14 BCL2L15 BCL7A BCL9L BCLAF1 BCOR BEND5 BFSP1 BHLHA15 BICD1 BIN3 BIRC6 BLNK BLTP3A BLVRB BMI1 BMP1 BNIP2 BNIP5 BPNT1 BPNT2 BPTF BRAF BRME1 BRPF1 BRPF3 BTBD6 BTBD8 BTN1A1 C10orf90 C11orf65 C12orf75 C1QTNF3 C1orf116 C1orf198 C2CD2 C2CD4D C5orf22 C8orf33 CABLES2 CABP4 CACNA1I CACNG1 CAD CAMLG CAMTA2 CAPN5 CAPN7 CASC3 CASD1 CASP2 CASP3 CASP4 CASQ1 CATSPERB CBLL1 CCDC117 CCDC120 CCDC121 CCDC122 CCDC127 CCDC142 CCDC158 CCDC17 CCDC47 CCDC85A CCL17 CCL19 CCL24 CCNA1 CCND1 CCNP CCNT1 CCNY CCNYL1 CCR7 CCT5 CD274 CD8A CDC37L1 CDC42BPA CDC42EP3 CDC42SE1 CDHR2 CDHR5 CDK12 CDK13 CDK17 CDKN2B CEACAM16 CEBPZ CELSR1 CEND1 CENPB CENPO CENPT CEP135 CEP192 CEP290 CEP76 CFAP418 CGN CGNL1 CHAD CHD6 CHD7 CHID1 CHIT1 CHRAC1 CHRNA5 CHRNA7 CHRNG CHST15 CHST3 CHUK CILK1 CLASP2 CLDN12 CLDN14 CLIP1 CLK1 CLOCK CLPB CLPTM1L CLTB CLTC CMA1 CNIH3 CNNM4 CNOT4 CNPY3 CNST COG3 COG6 COL14A1 COL15A1 COL7A1 COL8A1 COMMD9 COPG2 COPZ2 COQ3 COX16 COX4I1 COX6B1 COX7B CPA4 CPNE1 CPNE3 CR1L CREB3L2 CREBBP CRELD2 CRIP3 CRKL CROCC CRYGS CSNK2A1 CST3 CSTF2T CTDSPL CTNND1 CTRC CUEDC1 CUL2 CUL4A CUL5 CUX1 CUX2 CXCL1 CXXC4 CYB561 CYP27A1 CYP2C9 CYP2R1 CYP7B1 CYSLTR2 CYTH3 CZIB DAG1 DAGLA DARS2 DBF4B DBN1 DCAF12 DCAF7 DCT DCUN1D1 DDI1 DDT DDTL DDX18 DDX21 DDX42 DDX59 DEGS1 DEK DEMA1 DENND1B DEPDC4 DERL2 DHRS1 DHX15 DHX32 DHX33 DHX40 DHX57 DHX8 DHX9 DIP2B DIS3 DLG5 DLL4 DMGDH DMP1 DMRTA1 DNAJC21 DNPEP DOCK9 DOT1L DPM3 DPP3 DPP4 DPP7 DPP8 DPP9 DPY19L1 DPY19L4 DRC4 DSC1 DSTYK DTL DUOXA2 DUS4L DUSP23 DVL3 DYNLL2 DYNLT1 E2F3 EAF1 EBP EDDM3B EDF1 EEF1A2 EFEMP1 EFR3B EFTUD2 EGFR EHBP1L1 EIF2AK1 EIF2AK4 EIF3A EIF3M EIF4EBP2 EIF4G1 ELAVL2 ELK4 ELOVL2 EMX1 ENO2 ENPP4 ENTHD1 ENTREP3 EP400 EPC1 EPHB4 EPHX1 EPHX4 EPN2 EPRS1 EPS8L3 ERCC4 ERN1 ESRRB ETV3 EXOC2 EXOC8 EXOG EXPH5 EXT2 EXTL3 FAHD1 FAM111A FAM120A FAM133A FAM149B1 FAM194C FAM20B FAM228B FAM3C FAM53A FAM76B FAM78B FAM91A1 FANCC FANK1 FARP1 FARSB FASLG FASN FASTKD3 FASTKD5 FBLN2 FBXL16 FBXL3 FBXO10 FBXO11 FBXO21 FBXO28 FBXO39 FBXO44 FBXO45 FBXW8 FGD6 FGF9 FGFR1OP2 FGL1 FIGNL1 FITM1 FITM2 FKBP1A FNBP1L FNIP2 FOXK1 FOXK2 FOXN2 FOXRED1 FSCN3 FUBP3 FYTTD1 FZD7 GABARAP GABRE GALNT4 GATAD2A GATAD2B GBF1 GCLC GDAP2 GDPD1 GDPD3 GEMIN5 GFPT1 GGA3 GGCX GHRL GJA3 GJD3 GLA GLCCI1 GLRX5 GLS GLS2 GLTP GLUD2 GLYATL1 GLYR1 GMCL1 GMDS GMPPA GNAO1 GNB2 GNG5 GNL1 GNL3L GNRHR GOLGA2 GOLGA8A GOLPH3 GON4L GOT1 GPATCH2 GPATCH3 GPATCH8 GPC1 GPCPD1 GPD1L GPHRB GPI GPR107 GPR15 GPR157 GPR171 GPR180 GPR52 GPR87 GPSM2 GRB10 GRB2 GRHL1 GRID2IP GRIN2B GRM4 GRM6 GRP GSK3B GSPT1 GSTM4 GTF2H3 GTF3C2 GTF3C4 GTF3C6 GUF1 GXYLT1 H2AZ2 HADHB HAS3 HAUS3 HBG2 HBP1 HCFC1 HCFC1R1 HCN4 HDAC1 HEATR1 HEATR5B HECW2 HELZ HEPHL1 HERPUD2 HIF1AN HIGD2A HIP1 HIVEP2 HLTF HMGXB4 HNRNPH3 HNRNPK HNRNPR HOMER1 HOXB6 HOXB7 HPS4 HRH1 HS3ST5 HSBP1L1 HSD11B2 HSD17B10 HSDL1 HSDL2 HSPB6 HTR3A IARS2 IDH3B IFI44 IFI6 IFITM1 IFITM3 IFT20 IFT25 IFT56 IFT81 IGF1 IGF2 IGFL2 IGFL3 IKZF5 IL17RE IL18BP IL1R2 IL22RA1 IL31RA IMMP2L IMPA1 INHBE INO80 INPP4A INSM2 INTS1 INTS2 IP6K1 IPO5 IPO7 IPPK IQCK IQGAP1 ITGA2 ITGB1BP2 ITM2C ITPKB ITPKC ITPR2 JMY KBTBD12 KBTBD2 KCMF1 KCNE2 KCNH4 KCNJ14 KCNK10 KCNQ3 KCNQ4 KCTD19 KCTD2 KCTD21 KCTD7 KDM1B KHSRP KIAA1210 KIAA1958 KIAA2013 KICS2 KIF16B KIF27 KIF5A KIF5B KIF9 KLF11 KLF16 KLHDC10 KLHL11 KLHL13 KLHL18 KLHL23 KLHL27 KLHL28 KLRC3 KLRF1 KPNB1 KRIT1 KRR1 KRT16 KRT17 KRT20 KRT39 KRT80 KRTAP5-7 LAD1 LAMA5 LAMC1 LARP4B LATS2 LCOR LDLRAD2 LDLRAP1 LENG1 LGALS8 LGSN LHFPL1 LHFPL2 LILRA5 LIN54 LMAN2 LMBR1 LMBRD2 LMLN LMO4 LMO7 LMTK2 LPCAT1 LPGAT1 LRATD2 LRBA LRCH3 LRP6 LRPPRC LRRC17 LRRC20 LRRC40 LRRC58 LRRC8B LRRC8C LRRCC1 LRRN2 LRRN4 LSM11 LTB4R2 LTV1 LUC7L2 LY6H LYAR LYPD6B LYST LZTFL1 MAGEE2 MAGI1 MAGI3 MAMSTR MAN1B1 MANF MAP4K2 MAP4K3 MAP7 MAP7D3 MAPK13 MAPK8IP2 MAPKAP1 MARCHF3 MARCHF6 MARCHF8 MARVELD1 MAVS MAX MBLAC2 MBNL1 MCM8 MCM9 MDC1 MDH2 ME3 MED12 MED23 MED24 MEF2D MEIG1 MEP1B MEPCE MESP2 MET METTL2A METTL2B MFF MFSD2B MFSD6L MGA MGAT5 MGMT MGST2 MIF4GD MIIP MINAR1 MKX MLLT1 MLLT11 MOB2 MORN2 MPHOSPH10 MPHOSPH8 MPHOSPH9 MPP4 MPP7 MPRIP MPST MRAP MRAP2 MRPL20 MRPL33 MRPS11 MSH2 MSL2 MSX1 MT1F MT1H MT1X MT2A MTDH MTMR12 MTMR3 MTNAP1 MTRES1 MTSS1 MUC12 MUC21 MUC6 MXRA7 MYBBP1A MYCBPAP MYL6B MYLIP MYLK3 MYO18A MYO3B MYO9A MYOF N4BP2 NAGS NALF2 NANP NAPEPLD NAPG NAT2 NAV2 NBAS NBN NCAPD3 NCAPG2 NCOA2 NCOA3 NCOA6 NDRG3 NDUFA10 NDUFA9 NDUFB1 NDUFS3 NDUFS5 NEDD4 NEK4 NEK5 NELL2 NEU3 NEU4 NFX1 NFXL1 NFYB NFYC NHLRC2 NHSL1 NIBAN2 NIN NINJ2 NIPA1 NIPBL NOAZFP NOL10 NOL11 NOL6 NOLC1 NOM1 NOP14 NOTCH3 NPEPPS NPIPB5 NPLOC4 NPPA NR1I2 NR1I3 NR2C2 NR6A1 NRBP2 NRN1L NRP1 NRP2 NRSN2 NSMCE4A NSUN2 NT5DC3 NUBPL NUDC NUDCD3 NUDT22 NUDT3 NUP153 NUP205 NUP210L NUP42 OBI1 OCIAD2 ODC1 OLFM4 OPLAH OR52K2 ORMDL1 OSBPL8 OSGEP OSTC OTOF OTUD6B OXER1 OXR1 PACRGL PACSIN1 PAIP2B PALS1 PANK2 PAPOLG PARP1 PAWR PAXIP1 PCBP1 PCSK7 PCYOX1 PDAP1 PDCD6 PDE12 PDGFD PDIK1L PDP1 PDPR PDS5A PEX1 PEX13 PEX5 PFKL PGAM5 PGAP1 PGM5 PHACTR4 PHF2 PHF6 PHF8 PHLDA1 PHLPP1 PI3 PI4K2A PI4K2B PICK1 PIK3R2 PIN1 PIP PITPNC1 PIWIL1 PKD1 PKP4 PLA2G4D PLBD2 PLCB1 PLCH1 PLEC PLEKHA1 PLEKHA4 PLOD1 PLRG1 PLXNA1 PMPCA PMPCB PMS2 PMVK PNMA6A PNO1 PNPT1 POC1B POGZ POLDIP3 POLR1A POLR1B POLR3G POP4 POPDC3 POT1 POU2F1 PPIC PPIF PPP1CC PPP1R12B PPP1R3F PPP1R7 PPP1R9A PPP1R9B PPP2CB PPP2R3A PPP3CA PPP3CB PPP3R1 PPP4R2 PPRC1 PPTC7 PRAME PRDM4 PRELID2 PREPL PRKAR2A PRKCA PRKCE PRKD3 PROC PRP4K PRR5 PRSS27 PRSS3 PSD PSD3 PSMA1 PSMA3 PSMA5 PSMB10 PSMB8 PSMD12 PSMD14 PSME2 PTCD1 PTCD3 PTDSS1 PTGFRN PTK2 PTMA PTPN11 PTPN14 PTPN23 PTPRE PTS PTTG1 PUM2 PURB PUS7 PXK PXMP4 PYCARD PYROXD2 QRICH1 QSER1 RAB10 RAB15 RAB1A RAB33A RAB38 RAB40B RAB6A RABL3 RAD21 RAD23B RAD54L2 RAF1 RALGAPA1 RALGAPB RAP2A RAPGEF5 RARA RASSF10 RASSF8 RAVER1 RBAK RBL1 RBM12 RBM12B RBM26 RBM27 RBM28 RBM41 RBPJ RC3H2 RD3 RDH5 REL RFC1 RFX5 RFXANK RGL1 RGL2 RGMA RGP1 RGPD1 RGPD3 RHEB RHOBTB3 RHOC RIC8A RICTOR RIMOC1 RINT1 RIPK3 RLIG1 RLN1 RMP24 RNASEH1 RNASET2 RNF144A RNF157 RNF19A RNF2 RNF216 RNF25 RNF7 RNFT1 RNMT RO60 ROBO1 RPRD1B RPRD2 RPS6KA2 RPS6KB1 RPS6KC1 RPTOR RPUSD1 RREB1 RRP15 RRP1B RSF1 RSRC1 RTKN RUNX1 S100A4 S100A8 SACK1G SACS SALL2 SAMD4B SART3 SBNO1 SCAMP3 SCAMP4 SCAP SCFD2 SCLY SCN9A SCO2 SCUBE3 SCYL2 SDC1 SDCCAG8 SDF2L1 SDR42E1 SDS SEC22C SEC24C SECISBP2 SEH1L SEMA4C SEMA4F SENP2 SEPHS1 SERGEF SERPINB5 SERPINE3 SERTAD2 SETD1A SETD1B SETD2 SETD5 SETMAR SFRP2 SFT2D2 SGMS1 SGSM3 SH2D4A SH3BGRL3 SH3D19 SHBG SHMT1 SIL1 SIN3A SIPA1L3 SIVA1 SKA2 SKAP2 SKIL SLAIN1 SLC12A9 SLC15A1 SLC16A5 SLC22A16 SLC24A1 SLC25A13 SLC25A15 SLC25A18 SLC25A32 SLC25A43 SLC25A44 SLC26A8 SLC27A2 SLC28A1 SLC28A3 SLC30A1 SLC30A6 SLC31A1 SLC35A2 SLC35A3 SLC35E1 SLC37A3 SLC38A12 SLC39A1 SLC39A10 SLC3A2 SLC41A1 SLC44A4 SLC45A1 SLC4A1 SLC4A11 SLC4A1AP SLC5A6 SLC66A1 SLC6A6 SLC7A6 SLC8A2 SLCO4A1 SLIT3 SLITRK5 SLK SMARCAD1 SMARCE1 SMC5 SMC6 SMTN SMURF1 SMURF2 SMYD4 SMYD5 SNAP91 SNCG SND1 SNRNP200 SNTB1 SNX13 SNX27 SNX5 SOD1 SOS1 SOX12 SOX15 SP2 SP3 SP4 SPAG7 SPAG9 SPAST SPATA2 SPATA7 SPEG SPIB SPIN4 SPRED1 SPRED2 SPRYD3 SRCAP SRD5A1 SRF SRL SRP54 SRP68 SRP72 SRPK2 SS18L1 SSR4 ST6GAL2 ST7 STAC STAG2 STAMBP STARD10 STEEP1 STK31 STK35 STON2 STRA6 STRN SUCNR1 SUDS3 SULT2B1 SUMF2 SUN1 SUPT5H SUV39H1 SUZ12 SYCP2 SYDE2 SYNPO2L SYT9 TAF1 TAF12 TAF1B TAF2 TAF3 TAF4 TAF6 TANC1 TANC2 TARS2 TAS2R50 TBC1D14 TBC1D23 TBC1D24 TBL2 TCF20 TCHH TCN1 TEKTIP1 TERF1 TET3 TEX14 TEX2 TEX261 TFAM TFAP2C TFAP4 TFDP1 TFEB THADA THAP3 THOC3 THRSP TIGD4 TJP1 TKTL2 TLK1 TMED2 TMEFF1 TMEM106A TMEM106B TMEM109 TMEM135 TMEM164 TMEM168 TMEM171 TMEM185B TMEM209 TMEM214 TMEM38A TMEM38B TMEM63A TMEM65 TMEM67 TMEM68 TMPRSS4 TMTC4 TNKS2 TNNT1 TNPO3 TNRC18 TOM1L1 TOPBP1 TOR1A TOR3A TP53I13 TPBG TPCN1 TPP2 TRADD TRAF2 TRAM1 TRAPPC9 TRIB1 TRIM31 TRIM37 TRIM6 TRIM62 TRIM65 TRIP10 TRIT1 TRMT6 TRMT61B TRRAP TRUB1 TSC22D2 TSC22D3 TSKU TSLIG3A TSLIG3B TSN TSPAN5 TSPO TTC23L TTC27 TTC31 TUBA4A TUBGCP3 TXNDC12 TXNL4A TYRO3 TYW1 TYW3 UBAP1 UBE2D1 UBE2D2 UBE2D4 UBE2E1 UBE2E2 UBE2F UBE2G1 UBE2K UBE2L6 UBE2Q1 UBE3A UBE3C UBN1 UBN2 UBOX5 UBP1 UBR5 UBXN2A UBXN2B UBXN7 UCHL5 UCK1 UCN2 UHMK1 ULBP2 UPF2 UQCRHL URB2 USP13 USP14 USP19 USP34 USP35 USP46 USP6NL USP7 UTP20 UTP23 UTRN UXT VAMP4 VAMP5 VASP VDR VEZF1 VEZT VHL VIL1 VIT VKORC1L1 VPS13B VPS41 VPS54 VRK2 VTA1 VWF WAC WASL WBP11 WDFY3 WDR3 WDR35 WDR43 WDR47 WDR5B WDR74 WDR76 WDR81 WFDC2 WIPF2 WNK1 XIAP XIRP1 XKRX XPR1 XRCC1 XRCC2 XRRA1 XYLB YAP1 YES1 YIPF4 YKT6 YOD1 YPEL2 YWHAG ZBED5 ZBTB10 ZBTB11 ZBTB12 ZBTB33 ZBTB39 ZBTB41 ZBTB48 ZBTB5 ZBTB7B ZBTB8B ZC3H18 ZC3H4 ZC3H6 ZC3HAV1L ZCCHC3 ZCCHC8 ZCWPW2 ZDHHC9 ZFAND1 ZFAT ZFP91 ZFR ZFYVE21 ZHX1 ZKSCAN5 ZMYM2 ZMYND11 ZNF100 ZNF107 ZNF117 ZNF12 ZNF134 ZNF135 ZNF146 ZNF148 ZNF197 ZNF236 ZNF253 ZNF257 ZNF277 ZNF28 ZNF3 ZNF300 ZNF318 ZNF319 ZNF324 ZNF324B ZNF329 ZNF343 ZNF347 ZNF354C ZNF367 ZNF37A ZNF384 ZNF398 ZNF410 ZNF417 ZNF418 ZNF420 ZNF426 ZNF429 ZNF43 ZNF430 ZNF431 ZNF432 ZNF445 ZNF460 ZNF480 ZNF501 ZNF502 ZNF507 ZNF510 ZNF512B ZNF513 ZNF517 ZNF518B ZNF525 ZNF562 ZNF576 ZNF609 ZNF611 ZNF614 ZNF616 ZNF621 ZNF623 ZNF624 ZNF641 ZNF664 ZNF678 ZNF680 ZNF687 ZNF701 ZNF703 ZNF714 ZNF717 ZNF737 ZNF738 ZNF740 ZNF766 ZNF791 ZNF793 ZNF808 ZNF813 ZNF862 ZNF880 ZNF91 ZNRF3 ZP3 ZRSR2 ZSCAN2 ZSWIM5 ZWILCH
